Source: Rummagene, which extracts columns of genes from supplementary tables. Genes are given as human symbols even where the study used another organism, and not in the table's order.

Genes (297): ABL1, AFF1, AFF4, AGAP2, AGR2, AIM2, AKIP1, AKT1, AKT2, ALK, APC, ARAF, ATM, AURKA, AXIN1, AXL, BANP, BAX, BCAS3, BCAS4, BCL10, BCL2, BCL3, BCL6, BCL9, BCR, BIN1, BMI1, BRAF, BRCA1, BRCA2, BRCC3, BRD7, BRMS1, BTG1, BUB1B, CADM1, CADM4, CBL, CCAR2, CCDC6, CCN4, CCND1, CCNL1, CD5, CDC73, CDKN2A, CDT1, CHD5, CHEK2, CMC4, CRK, CSF1R, CTCF, CYLD, DAB2, DAPK3, DCC, DCUN1D1, DDIT3, DDX6, DEK, DLEC1, DMBT1, DMTF1, DOCK4, DPH1, EFNA1, EGFR, ELF4, ELL, EPHB2, EPS15, ERG, ETS1, ETS2, ETV1, ETV6, EVI2A, EVI2B, EWSR1, EXT1, EXT2, FER, FES, FGF3, FGF4, FGF5, FGF6, FGFR2, FGR, FHIT, FLCN, FLI1, FLT3, FOS, FOXO1, FOXO3, FOXO4, FRAT1, FRK, FSTL3, FUS, FYN, FYRD1, GAS7, GFI1B, GLI1, GPR68, GPRC5A, GPS2, GSDME, HCK, HIC1, HIF3A, HLF, HMGA2, IL2, ING1, ING4, IRF1, JAK2, JAZF1, JUN, KANK1, KAT6A, KCTD6, KDSR, KIT, KLK10, KMT2A, LACTB, LATS1, LATS2, LCK, LGR6, LHX4, LIMD1, LIN9, LMO1, LMO2, LYL1, LYN, LZTS1, MAF, MAFA, MAFB, MAS1, MCF2, MCF2L, MCTS1, MDM2, MECOM, MERTK, MET, MLH1, MLLT1, MLLT10, MLLT11, MLLT3, MLLT6, MN1, MOS, MRTFA, MSH2, MTCP1, MTSS1, MTUS1, MUC1, MUTYH, MXI1, MYB, MYC, MYCN, MYEOV, MYH11, NBL1, NCOA1, NCOA4, NDRG2, NF1, NFKB2, NPM1, NPRL2, NR4A3, NSD1, NSD2, NSD3, NTRK1, OLIG2, PAF1, PALB2, PANO1, PARK7, PATZ1, PAX3, PAX5, PAX7, PBRM1, PBX1, PCM1, PDCD4, PDGFB, PDGFD, PHB1, PIM1, PIM2, PIM3, PINX1, PLAG1, PLK2, PLPP5, PML, PMS1, PMS2, POU2AF1, PRCC, PRR5, PTEN, PTTG1, PTTG2, PYHIN1, RAB8A, RAF1, RAP1A, RARA, RARB, RASA1, RB1, RBL1, RBL2, RBM15, RBMX, RECK, REL, RET, RHOA, RHOB, ROS1, RRAS2, RUNX1, RUNX1T1, SASH1, SDHA, SET, SETD2, SIK1, SKI, SMARCB1, SPECC1, SPI1, SRC, SS18, SSX1, SSX2, STIL, STK11, STYK1, SUFU, SUSD2, SUSD6, SUZ12, TAF15, TAL1, TAL2, TCHP, TCL1A, TCL1B, TCTA, TET2, TFE3, TFG, TFPT, TLX1, TOP1, TP53, TP73, TPM3, TPR, TRIM24, TSC1, TSC2, TUSC2, TXNIP, UFL1, VAV1, VHL, WDR11, WNT1, WNT3, WT1, WWOX, WWTR1, XAF1, XRN1, YAP1, ZFYVE19
Column: pone.0215838.s002.txt--Hugo_Symbol
Caption: number of 409 oncogenes and tumor suppressor genes are incorporated using a drop-down menu (**S2 Table**)  Oncogenes and tumor suppressor gene list.(TXT)  Click here for additional data file

Paper: PMC6519802
